Paper: PMC3214036
Source: Rummagene, which extracts columns of genes from supplementary tables. Genes are given as human symbols even where the study used another organism, and not in the table's order.

Column: pone.0027368.s003.xls-Diseasegeneclassification-gene_symbol
Caption: knockout data. As currently only approximately 9% of mouse genes have been knocked out (**Dataset S1**)  Examples of statistical calcuations and lists of classification of lethal, viable, and disease genes. (XLS)  Click here for additional data file
Genes (1916): AAAS, AASS, ABAT, ABCA1, ABCA12, ABCA3, ABCA4, ABCB1, ABCB11, ABCB4, ABCB7, ABCC2, ABCC6, ABCC8, ABCC9, ABCD1, ABCD3, ABCG5, ABCG8, ABHD5, ABL1, ACAD8, ACAD9, ACADL, ACADM, ACADS, ACADSB, ACADVL, ACAN, ACD, ACE, ACOX1, ACSL4, ACSL6, ACTA1, ACTA2, ACTB, ACTC1, ACTG1, ACTN2, ACTN4, ACVR1, ACVR1B, ACVR2B, ACVRL1, ACY1, ADA, ADAMTS10, ADAMTS13, ADAMTS2, ADAMTSL2, ADAR, ADGRG1, ADGRV1, ADIPOQ, ADRB2, ADSL, AFF2, AGA, AGL, AGPAT2, AGPS, AGTR1, AGTR2, AGXT, AHCY, AHI1, AICDA, AIPL1, AIRE, AK1, AKAP9, AKR1C1, AKR1C2, AKR1D1, AKT1, AKT2, ALAD, ALAS2, ALB, ALDH18A1, ALDH2, ALDH3A2, ALDH4A1, ALDH5A1, ALDH6A1, ALDH7A1, ALDOA, ALDOB, ALG1, ALG12, ALG2, ALG3, ALG6, ALG8, ALG9, ALMS1, ALOX12B, ALOXE3, ALPL, ALS2, ALX4, AMACR, AMELX, AMH, AMHR2, AMN, AMPD1, AMT, ANG, ANK1, ANK2, ANKH, ANKK1, ANO5, ANOS1, ANTXR2, AP1S1, AP1S2, AP3B1, APC, APOA1, APOA5, APOB, APOC2, APOC3, APOE, APP, APRT, APTX, AQP2, AREG, ARFGEF2, ARHGAP26, ARHGEF10, ARHGEF12, ARHGEF6, ARHGEF7, ARHGEF9, ARL13B, ARL6, ARSA, ARSB, ARSL, ARX, ASAH1, ASCL1, ASL, ASPA, ASPM, ASPSCR1, ASS1, ATCAY, ATIC, ATL1, ATM, ATN1, ATP13A2, ATP1A2, ATP1A3, ATP2A1, ATP2A2, ATP2B4, ATP2C1, ATP6AP2, ATP6V0A2, ATP6V0A4, ATP6V1B1, ATP7A, ATP7B, ATP8B1, ATPAF2, ATRX, ATXN1, ATXN10, ATXN2, ATXN3, ATXN7, AUH, AURKAIP1, AURKC, AVPR2, AXIN1, AXIN2, B2M, B3GLCT, B4GALT1, B4GALT7, BAAT, BAX, BBS1, BBS10, BBS12, BBS2, BBS4, BBS5, BBS7, BBS9, BCHE, BCKDHA, BCKDHB, BCL10, BCL11A, BCL2, BCL7A, BCO1, BCOR, BCR, BCS1L, BEST1, BFSP1, BFSP2, BIN1, BLNK, BLOC1S3, BMP15, BMP4, BMPR1A, BMPR1B, BMPR2, BPGM, BPIFA2, BRAF, BRCA2, BRIP1, BRWD3, BSCL2, BSND, BTK, BUB1, BUB1B, C1GALT1C1, C1QA, C1QB, C1QC, C1QTNF5, C1S, C3, C4A, C4B, C5, C8B, CA2, CA4, CABP4, CACNA1A, CACNA1C, CACNA1F, CACNA1S, CACNA2D4, CACNB2, CACNB4, CALCA, CAPN3, CASK, CASP10, CASP8, CASQ2, CASR, CAV1, CAV3, CBFB, CBS, CC2D1A, CC2D2A, CCDC50, CCM2, CCN6, CCND1, CCNQ, CCT5, CD151, CD19, CD247, CD2AP, CD36, CD3D, CD3E, CD40, CD40LG, CD46, CD59, CD8A, CD96, CDAN1, CDC73, CDH15, CDH23, CDK4, CDK5RAP2, CDKL5, CDKN1B, CDKN1C, CDKN2A, CDSN, CEBPA, CEBPE, CEL, CEMIP, CEP290, CERKL, CES1, CETP, CFC1, CFH, CFI, CFL2, CFP, CFTR, CHD7, CHEK2, CHMP1B, CHMP2B, CHMP4B, CHN1, CHRNA1, CHRNA2, CHRNA4, CHRNB1, CHRNB2, CHRND, CHRNE, CHRNG, CHST3, CHST6, CIITA, CILK1, CISD2, CLCF1, CLCN1, CLCN2, CLCN5, CLCN7, CLCNKA, CLCNKB, CLN3, CLN5, CLN6, CLN8, CLRN1, CNBP, CNGA1, CNGA3, CNGB1, CNGB3, CNTN1, CNTNAP2, COCH, COG1, COG7, COG8, COL10A1, COL11A1, COL11A2, COL17A1, COL18A1, COL1A1, COL1A2, COL2A1, COL3A1, COL4A1, COL4A3, COL4A4, COL4A5, COL4A6, COL5A1, COL5A2, COL6A1, COL6A2, COL6A3, COL7A1, COL8A2, COL9A1, COL9A2, COL9A3, COLQ, COMP, COQ2, COQ8A, COX10, COX15, COX6B1, CP, CPAP, CPNE1, CPO, CPT1A, CPT2, CRB1, CRBN, CREB1, CREBBP, CRELD1, CRIPTO3, CRLF1, CRTAP, CRTC1, CRX, CRYAA, CRYAB, CRYBA1, CRYBA4, CRYBB1, CRYBB2, CRYBB3, CRYGC, CRYGD, CRYGS, CRYM, CSF1R, CSRP3, CST3, CSTB, CTDP1, CTNNB1, CTNS, CTSA, CTSC, CTSD, CTSK, CUBN, CUL4B, CUL7, CXCR4, CYB5A, CYB5R3, CYBA, CYBB, CYCS, CYLD, CYP11A1, CYP11B1, CYP11B2, CYP17A1, CYP19A1, CYP1B1, CYP21A2, CYP27A1, CYP27B1, CYP2A6, CYP2C18, CYP2C8, CYP2C9, CYP2R1, CYP4F22, CYP4V2, CYP7B1, D2HGDH, DAD1, DARS2, DBH, DBT, DCAF17, DCC, DCLRE1C, DCN, DCTN1, DCX, DDB2, DDC, DDI2, DDIT3, DES, DGUOK, DHCR24, DHCR7, DHH, DIAPH1, DIAPH2, DIP2B, DKC1, DLAT, DLC1, DLD, DLL3, DLX3, DMBT1, DMD, DMGDH, DMPK, DMTF1, DNAAF2, DOCK8, DOK7, DOLK, DPAGT1, DPM1, DPYD, DPYS, DRD2, DRD4, DRD5, DSC3, DSG1, DSG2, DSG4, DSPP, DTNA, DTNBP1, DUOX2, DYM, DYSF, ECE1, ECM1, EDA, EDAR, EDARADD, EFEMP1, EFEMP2, EFHC1, EFNB1, EGF, EGFR, EGLN1, EGR2, EHMT1, EIF2AK3, EIF2B1, EIF2B2, EIF2B3, EIF2B4, EIF2B5, ELANE, ELN, ELOVL4, ELP1, EMD, EMX2, ENAM, ENG, ENO3, ENPP1, EP300, EPAS1, EPB41, EPB42, EPHB2, EPHX1, EPX, ERBB2, ERBB3, ERCC1, ERCC2, ERCC3, ERCC4, ERCC5, ERCC6, ERCC8, ESCO2, ESPN, ESR1, ESRRB, ETFA, ETFB, ETFDH, ETHE1, ETV6, EVC, EVC2, EWSR1, EXT1, EYA1, EYA4, EYS, F12, F13A1, F13B, F2, F5, F7, F8, F9, FA2H, FAH, FAM110A, FAM20C, FANCA, FANCB, FANCC, FANCD2, FANCE, FANCF, FANCG, FANCI, FANCL, FANCM, FAS, FASTKD2, FBLN1, FBLN5, FBN1, FBN2, FBP1, FBXO7, FCGR3A, FECH, FERMT1, FGA, FGB, FGD1, FGD4, FGF10, FGF14, FGF23, FGF3, FGFR1, FGFR2, FGFR3, FGG, FIG4, FIGLA, FKRP, FKTN, FLCN, FLG, FLNA, FLNB, FLNC, FLT3, FLT4, FMO3, FMR1, FN1, FOXC1, FOXC2, FOXE1, FOXE3, FOXG1, FOXI1, FOXL2, FOXN1, FOXO1, FOXP2, FOXP3, FRAS1, FREM2, FRMD7, FSCN2, FSHB, FSHR, FTCD, FTH1, FTL, FTSJ1, FUCA1, FUT6, FXN, FXYD2, FZD4, FZR1, G6PC1, G6PC3, GAA, GABRA1, GABRB3, GABRG2, GAD1, GALC, GALE, GALK1, GALNS, GALNT3, GALT, GAMT, GAN, GART, GATA1, GATA3, GATA4, GATM, GBA1, GBE1, GCDH, GCH1, GCLC, GCM2, GCNT2, GCSH, GDAP1, GDF1, GDF5, GDI1, GFAP, GFI1, GFM1, GGCX, GH1, GHR, GHRHR, GHSR, GIGYF2, GJA1, GJA3, GJA5, GJA8, GJB1, GJB2, GJB3, GJB4, GJB6, GJC2, GK, GLB1, GLDC, GLE1, GLI2, GLI3, GLIS2, GLIS3, GLMN, GLRA1, GLRB, GLRX5, GLUD1, GLUL, GLYAT, GM2A, GMPS, GNAI2, GNAS, GNAT1, GNAT2, GNE, GNMT, GNPAT, GNPDA1, GNPTAB, GNPTG, GNRHR, GNS, GOLGA8B, GORAB, GP1BA, GP1BB, GP9, GPC3, GPD1L, GPHN, GPR143, GRHL2, GRHPR, GRIA3, GRIK5, GRK1, GRM6, GRN, GSDME, GSN, GTF2H5, GUCA1A, GUCY2D, GUSB, GYS1, GYS2, H6PD, HADH, HADHA, HADHB, HAMP, HAX1, HBA1, HBA2, HBD, HBG1, HBG2, HCCS, HCFC2, HCN4, HCRT, HESX1, HEXA, HEXB, HFE, HGD, HGSNAT, HIBCH, HJV, HLCS, HMBS, HMGA2, HMGCL, HMGCS2, HMOX1, HMX1, HNF1A, HNF1B, HNF4A, HNRNPC, HOOK1, HOXA1, HOXA11, HOXA13, HOXA2, HOXD10, HOXD13, HPD, HPGD, HPRT1, HPS1, HPS3, HPS4, HPS5, HPS6, HR, HRAS, HRG, HSD11B1, HSD11B2, HSD17B10, HSD17B3, HSD17B4, HSD3B2, HSD3B7, HSF4, HSPB1, HSPB8, HSPD1, HSPG2, HTRA2, HTT, HUWE1, HYCC1, HYLS1, ICOS, IDH3B, IDS, IDUA, IFNGR1, IFT80, IGBP1, IGF1, IGF1R, IGF2R, IGFALS, IGHMBP2, IGLL1, IHH, IKBKG, IKZF1, IL1RAPL1, IL2RA, IL2RG, IL7R, ING1, INS, INSL3, INSR, INVS, IQCB1, IRAK4, IRF1, IRF4, IRF6, ISCU, ITGA2B, ITGA6, ITGA7, ITGB2, ITGB3, ITGB4, ITM2B, ITPR1, IVD, IYD, JAG1, JAK2, JAK3, JPH3, JRK, JUP, KCNA1, KCNA5, KCNC3, KCNE1, KCNE2, KCNE3, KCNH2, KCNJ1, KCNJ11, KCNJ13, KCNJ2, KCNK9, KCNMA1, KCNQ1, KCNQ2, KCNQ3, KCNQ4, KCTD11, KCTD7, KDM5C, KDR, KERA, KIF1B, KIF21A, KIF5A, KIFBP, KIRREL3, KISS1R, KIT, KL, KLF11, KLF6, KLK4, KLKB1, KRAS, KRIT1, KRT1, KRT10, KRT12, KRT13, KRT14, KRT16, KRT17, KRT18, KRT2, KRT3, KRT4, KRT5, KRT6A, KRT6B, KRT8, KRT81, KRT83, KRT85, KRT86, KRT9, L1CAM, L2HGDH, LAMA2, LAMA4, LAMB3, LAMC2, LAMP2, LAMTOR2, LARGE1, LBR, LCA5, LCAT, LCT, LDB3, LDHA, LDHB, LDLR, LDLRAP1, LEF1, LEFTY2, LEMD3, LEP, LEPROT, LFNG, LGI1, LHB, LHCGR, LHFPL5, LHX3, LHX4, LIFR, LIG4, LIM2, LIPC, LIPH, LITAF, LMAN1, LMBR1, LMBRD1, LMF1, LMNA, LMNB1, LMNB2, LMX1B, LPAR6, LPIN1, LPIN2, LPL, LPP, LRAT, LRIG1, LRP2, LRP5, LRPPRC, LRRC8A, LRRK2, LRTOMT, LYZ, LZTS1, MAD1L1, MAF, MAGT1, MALT1, MAML2, MAMLD1, MAN2B1, MANBA, MANF, MAOA, MAP3K8, MAP4K2, MAPK10, MAPRE2, MAPT, MARVELD2, MASP2, MASTL, MAT1A, MATN3, MBD5, MBL2, MC2R, MC4R, MCC, MCCC1, MCCC2, MCEE, MCFD2, MCM6, MCOLN1, MCPH1, MECP2, MED12, MED13L, MEFV, MEN1, MERTK, MESP2, MFN2, MFRP, MFSD8, MGP, MIA3, MID1, MINPP1, MITF, MKKS, MKS1, MLC1, MLH1, MLH3, MLLT10, MLLT11, MLPH, MLYCD, MMAB, MMACHC, MMADHC, MMP1, MMP13, MMP2, MMP25, MMUT, MN1, MNX1, MOCS1, MOCS2, MOGAT2, MOGS, MPDU1, MPL, MPLKIP, MPO, MPP3, MPV17, MPZ, MRAP, MRE11, MRPS16, MRPS22, MRTFA, MSH2, MSH3, MSH6, MSR1, MSTN, MSX1, MSX2, MT3, MTCH1, MTHFR, MTM1, MTMR2, MTR, MTRR, MTTP, MUSK, MUTYH, MVK, MXI1, MYBPC3, MYCN, MYD88, MYF6, MYH11, MYH14, MYH2, MYH3, MYH6, MYH7, MYH8, MYH9, MYL2, MYL3, MYLK2, MYO15A, MYO1A, MYO3A, MYO5A, MYO5B, MYO6, MYO7A, MYOC, MYOT, NAGA, NAGLU, NAGS, NAT8, NCF1, NCF2, NCOA4, NDP, NDRG1, NDUFA1, NDUFA2, NDUFAF2, NDUFAF4, NDUFAF5, NDUFAF6, NDUFS1, NDUFS2, NDUFS3, NDUFS4, NDUFS6, NDUFS7, NDUFS8, NDUFV1, NEB, NECTIN1, NEFL, NEU1, NEUROG3, NF1, NF2, NFKBIA, NGF, NHEJ1, NHERF1, NHLRC1, NHS, NIPA1, NIPAL4, NIPBL, NKAIN2, NKX2-5, NLGN4X, NLRP12, NLRP2, NLRP3, NLRP7, NME1, NME8, NOBOX, NOD2, NODAL, NOG, NOL3, NOP10, NOS1AP, NOTCH1, NOTCH2, NOTCH4, NPC1, NPC2, NPHP1, NPHP3, NPHP4, NPHS1, NPHS2, NPM1, NPPA, NPR2, NR0B1, NR0B2, NR2E3, NR3C1, NR3C2, NR4A3, NR5A1, NRAS, NRL, NSD1, NSD3, NSDHL, NSMF, NT5C3A, NTRK1, NTRK2, NUDT19, NUMA1, NUP214, NUP62, NYX, OAT, OCA2, OCRL, OFD1, OGG1, OPA3, OPHN1, OPN1LW, OPN1MW, OPN1SW, OPTN, ORAI1, OSMR, OSTM1, OTC, OTOA, OTOF, OTX2, OXCT1, P2RX1, P2RY12, P3H1, PABPN1, PAFAH1B1, PAH, PALB2, PANK2, PAPSS2, PARD3, PARK7, PAX2, PAX3, PAX4, PAX6, PAX7, PAX8, PAX9, PCBD1, PCCA, PCCB, PCDH10, PCDH15, PCM1, PCNT, PCSK1, PCSK9, PDCD10, PDE11A, PDE6A, PDE6B, PDE6H, PDE8B, PDGFB, PDGFRA, PDGFRB, PDGFRL, PDHA1, PDHB, PDHX, PDP1, PDSS1, PDSS2, PDX1, PEPD, PER2, PEX1, PEX10, PEX12, PEX13, PEX14, PEX16, PEX19, PEX2, PEX26, PEX3, PEX5, PEX6, PEX7, PFKM, PGAM2, PGK1, PHB1, PHEX, PHF6, PHF8, PHGDH, PHKA1, PHKA2, PHKB, PHKG2, PHOX2A, PHOX2B, PHYH, PIGA, PIGM, PIK3CA, PIKFYVE, PINK1, PIP5K1C, PITPNM3, PITX2, PITX3, PJVK, PKD1, PKHD1, PKLR, PKP1, PKP2, PLA2G4A, PLA2G6, PLA2G7, PLAG1, PLCE1, PLEC, PLEKHG4, PLEKHG5, PLEKHM1, PLG, PLN, PLOD1, PLOD2, PLOD3, PLP1, PMEL, PML, PMM2, PMS1, PMS2, PNKD, PNPLA2, PNPLA6, PNPO, PNPT1, POF1B, POLG, POLG2, POLQ, POMC, POMGNT1, POMT1, POMT2, POR, PORCN, POU1F1, POU3F4, POU4F3, PPARG, PPARGC1A, PPM1D, PPOX, PPP1R3A, PPP2R1B, PPP2R2B, PPT1, PQBP1, PRCC, PRCD, PRG4, PRICKLE1, PRKAG2, PRKAR1A, PRKCA, PRKCG, PRKCSH, PRKD2, PRKN, PRKRA, PRNP, PROC, PRODH, PROK2, PROKR2, PROM1, PROP1, PROS1, PRPF3, PRPF31, PRPF8, PRPS1L1, PRSS1, PRSS12, PRX, PSAT1, PSEN1, PSEN2, PSMA7, PSTPIP1, PTCH1, PTCH2, PTEN, PTF1A, PTGIS, PTH, PTH1R, PTPN11, PTPN12, PTPRC, PTPRJ, PTS, PUS1, PXMP2, PYGL, PYGM, QDPR, RAB23, RAB27A, RAB3GAP1, RAB3GAP2, RAB7B, RAC2, RAD54B, RAD54L, RAF1, RAG1, RAG2, RAI1, RAP1GDS1, RAPSN, RARS2, RAX, RAX2, RB1, RB1CC1, RBBP8, RBM28, RBP4, RD3, RDH12, RDH5, RDX, RECQL4, REEP1, RELN, RET, RFT1, RFX5, RFXANK, RFXAP, RGR, RGS9BP, RHAG, RHCE, RHO, RIMS1, RLBP1, RNASEH2A, RNASEH2B, RNASEH2C, RNASEL, RNF135, RNF139, RNF212, RNF6, RNF7, RNMT, ROBO2, ROBO3, ROM1, RORA, RP9, RPE65, RPGR, RPGRIP1, RPGRIP1L, RPIA, RPL11, RPL35A, RPL5, RPS17, RPS19, RPS24, RPS6KA3, RPS7, RRAS2, RRM2B, RSPH4A, RSPH9, RSPO1, RSPO4, RTF1, RUNX1, RUNX2, RXFP2, RYR1, RYR2, S1PR1, SACK1H, SACS, SALL1, SALL4, SAMD9, SAR1B, SART3, SATB2, SBDS, SBF2, SC5D, SCARB2, SCGB1D1, SCN1A, SCN1B, SCN2A, SCN4A, SCN4B, SCN5A, SCN9A, SCNN1A, SCNN1B, SCNN1G, SCO1, SCO2, SDHA, SDHB, SDHC, SDHD, SEC14L2, SEC14L3, SEC23A, SEC63, SECISBP2, SELENON, SEMA3E, SEMA4A, SEPTIN9, SERPINA1, SERPINA2, SERPINA3, SERPINA6, SERPINA7, SERPINE1, SERPINF2, SERPING1, SERPINI1, SETBP1, SETX, SFTPA2, SFTPB, SFTPC, SGCA, SGCB, SGCD, SGCE, SGCG, SGSH, SH2D1A, SH2D3C, SH3BP2, SH3D19, SH3TC2, SHANK3, SHH, SHOX, SHROOM4, SIL1, SIM1, SIX1, SIX3, SIX5, SIX6, SLC10A2, SLC11A2, SLC12A1, SLC12A3, SLC12A6, SLC16A1, SLC16A12, SLC16A2, SLC17A3, SLC17A5, SLC17A8, SLC19A2, SLC19A3, SLC1A3, SLC22A12, SLC22A5, SLC25A13, SLC25A15, SLC25A19, SLC25A20, SLC25A22, SLC25A3, SLC25A4, SLC26A2, SLC26A3, SLC26A4, SLC26A5, SLC29A3, SLC2A1, SLC2A10, SLC2A2, SLC2A9, SLC33A1, SLC34A1, SLC34A2, SLC34A3, SLC35A1, SLC35C1, SLC35D1, SLC37A4, SLC38A1, SLC39A13, SLC39A4, SLC3A1, SLC40A1, SLC45A2, SLC4A1, SLC4A11, SLC4A4, SLC5A1, SLC5A2, SLC5A5, SLC67A1, SLC6A19, SLC6A2, SLC6A4, SLC6A5, SLC6A8, SLC7A7, SLC7A9, SLC9A7, SLITRK1, SLPI, SLURP1, SMAD4, SMARCAL1, SMARCB1, SMC1A, SMC3, SMN1, SMO, SMPD1, SNAI2, SNAP29, SNAP91, SNCA, SNCAIP, SNCB, SNRPN, SNX3, SOAT1, SOCS3, SOD1, SOS1, SOST, SOX10, SOX18, SOX2, SOX3, SOX9, SP110, SP8, SPAM1, SPART, SPAST, SPATA16, SPG11, SPG21, SPG7, SPINK1, SPINK5, SPRED1, SPTA1, SPTB, SPTBN2, SPTLC1, SQSTM1, SRC, SRD5A2, SRPX2, SRY, SSTR5, SSX1, SSX2, ST14, ST3GAL5, STAT1, STAT3, STAT5B, STK11, STOX1, STRA6, STRADA, STRC, STS, STX11, STX16, SUCLA2, SUCLG1, SUFU, SUMF1, SUMO1, SUOX, SURF1, SYCP2, SYCP3, SYN1, SYNE1, SYNGAP1, TACR1, TACSTD2, TAF1, TAL1, TAL2, TALDO1, TAPBP, TARDBP, TARP, TAT, TBCE, TBP, TBX1, TBX15, TBX19, TBX20, TBX21, TBX22, TBX3, TBX4, TBX5, TBXA2R, TBXAS1, TCAP, TCF7L2, TCIRG1, TCN2, TCOF1, TDP1, TEAD1, TECTA, TEK, TERT, TF, TFAP2A, TFAP2B, TFE3, TFR2, TG, TGFB1, TGFB3, TGFBI, TGFBR1, TGFBR2, TGIF1, TGM1, TGM6, TH, THBD, THPO, THRA, THRB, TIMM8A, TIMP3, TINAGL1, TINF2, TJP2, TK2, TLR4, TMC1, TMC6, TMC8, TMEM43, TMEM67, TMEM70, TMIE, TMPO, TMPRSS15, TMPRSS3, TMPRSS6, TNFRSF10B, TNFRSF11A, TNFRSF11B, TNFRSF13B, TNFRSF1A, TNFSF11, TNNI2, TNNI3, TNNT1, TNNT2, TNNT3, TNXB, TOP1, TOP2A, TOPORS, TOR1A, TP53, TP63, TPI1, TPM1, TPM2, TPM3, TPMT, TPO, TRA, TRAPPC2, TREM2, TREX1, TRHR, TRIM24, TRIM32, TRIM33, TRIM37, TRIOBP, TRMU, TRPC6, TRPM6, TRPS1, TRPV4, TSC1, TSC2, TSEN2, TSEN34, TSEN54, TSFM, TSG101, TSHB, TSHR, TSPAN7, TSPYL1, TST, TTBK2, TTC8, TTN, TTPA, TTR, TUBA1A, TUFM, TULP1, TUSC3, TWIST1, TYK2, TYR, TYROBP, TYRP1, UBA1, UBE2A, UBE3A, UBIAD1, UBL4A, UBR1, UCHL1, UGT1A1, UMOD, UMPS, UNC13D, UNC93B1, UNG, UPB1, UPF3B, UPK3A, UQCRB, UQCRQ, UROD, UROS, USH1C, USH1G, USH2A, USP9Y, UTP4, VANGL1, VAPB, VCAN, VCL, VCP, VDR, VHL, VKORC1, VLDLR, VPS13A, VPS13B, VPS33B, VSIG2, VSX1, VSX2, VWF, WAS, WASHC5, WDR36, WFS1, WHRN, WNK1, WNK4, WNT10A, WNT3, WNT4, WNT7A, WRN, WT1, WWOX, WWTR1, XDH, XIAP, XK, XPA, XPC, YARS1, YWHAE, ZAP70, ZBTB16, ZDHHC15, ZDHHC9, ZEB1, ZEB2, ZFP57, ZFPM2, ZFYVE26, ZFYVE27, ZIC2, ZIC3, ZMPSTE24, ZMYM2, ZNF160, ZNF395, ZNF41, ZNF469, ZNF674, ZNF750, ZNF81
